Paper: PMC5481965
Gene lists read by software from the paper's tables and supplementary files (Rummagene). Names were converted to human gene symbols, whatever the organism studied; row order is not kept.

Column: 13046_2017_555_MOESM2_ESM.docx-0-Gene_Symbol
Caption: sequencing data, we assessed the transcriptional level of twenty genes using RT-PCR (Additional file **2**)  Verification of RNA-Seq data by RT-PCR. (DOCX 16 kb)
Genes (20): ACTN1, AKTIP, CAV1, CCND1, CTHRC1, EIF4A1, EIF4A3, ERBB3, ESR1, FOSL1, ITGB4, MMP14, MTA1, NEDD9, PEAK1, PTK2, RAP1B, SNAI1, TGIF1, TUBB6

Column: 13046_2017_555_MOESM1_ESM.docx-0-genes
Caption: RT-PCR was performed as previously described [**1**]  Oligonucleotide primers used for RT-PCR. (DOCX 16 kb)
Genes (21): ACTN1, AKTIP, CAV1, CCND1, CTHRC1, EIF4A1, EIF4A3, ERBB3, ESR1, FOSL1, GAPDH, ITGB4, MMP14, MTA1, NEDD9, PEAK1, PTK2, RAP1B, SNAI1, TGIF1, TUBB6
